Paper: PMC8921261
Source: Rummagene, which extracts columns of genes from supplementary tables. Genes are given as human symbols even where the study used another organism, and not in the table's order.

Column: DataSheet15.DOCX-0-Gene_Name
Caption: Click here for additional data file
Genes (15): RTP4, AMOTL2, KIF20B, FRMD7, IL6, RGS8, RGS16, TIFA, AP4M1, WTAP, GGT5, ELN, CCN2, PIAS3, RASGEF1C

Column: DataSheet6.DOCX-0-Gene_Name
Caption: Click here for additional data file
Genes (405): GNG11, CHI3L1, BCL3, MCTP1, DPF1, CNP, SPRED3, PPFIBP2, HOXA3, NPBWR1, NMI, LCA5, GFI1, KCNJ8, RINL, DLG3, FOSB, CROCC2, SNX10, ZFPM1, CREM, PPARG, KCNK9, BCL2L14, CARD10, STARD8, SHFL, MORC3, FOXO1, PLAC8, GASK1A, DDX60, LRRTM2, CALHM2, BATF2, CXCL12, RGS16, LRRC4, KLF15, HOXD13, RUNX3, NBN, ZNF395, SACK1G, IFIT1, RAB33A, TNFSF13B, PRDM1, LRATD2, CERS6, EDN2, ESAM, TMEM150C, TMEM100, WNT2B, ZCCHC2, MSI1, GALNT8, PITX2, PPARGC1B, OASL, RORB, IFI6, RGS2, RASGEF1B, HERC6, CPM, CEP152, ERAP2, TENT4B, FAM111B, RUBCNL, RIGI, RGL1, IL7, PPP1R10, SYT6, SLC2A6, NLRC5, PANX1, PI15, BCL11B, LGALS3BP, SLC7A2, PRSS8, NEURL3, CCL5, TMCC3, SNAI2, KCNS1, EPSTI1, PPM1K, KLHL5, LDB2, PRRT1, PDGFB, EIF2AK2, N4BP3, RNF182, ANK2, SLC19A2, ACSL1, TMEM102, COXFA4L3, PARP12, ENPP4, NHS, MDFI, MAP3K8, CSF3, BHLHE40, MGAT3, CYP26A1, WNT6, CEP44, IFI44, SULT1C4, IRF7, RNF213, IRF8, COL11A2, SPSB1, KLF10, MRAP2, CFAP210, NKX2-2, MFSD12, ATOH8, BST2, OAS2, TMEM169, TICAM2, KCNE4, PLEKHA6, DHX58, GPR63, IFIT5, ARC, PLET1, IL23A, KCNH4, TFEB, TMEM200A, ZBTB46, ZBTB5, RHPN2, INHBA, EGR4, STAT1, IFI44L, N4BP1, SGMS2, VCPIP1, TGFB2, DLX1, ID1, SLCO1A2, PTX3, SNCAIP, IL12A, ZNF469, CDC42EP1, KLF11, SETX, PRICKLE2, TIPARP, RAI2, GPT2, S1PR3, SLC6A15, CDHR4, MXD1, PLAG1, RAB20, STC2, LRFN2, SLC5A5, RRAD, IRF1, HAND2, CREBRF, MMP25, CASP7, BDH1, NDP, SNTB1, IRF5, FOXO6, HOXD11, ARID5A, GBP2, BLNK, PPA1, CD40, STEAP4, TMEM140, PLCXD2, REM1, LMCD1, PSTPIP2, PENK, NUB1, FAM110C, PCDH1, GMPR, VXN, AMBP, PDCD1LG2, CXCL11, SLC25A28, IRF2, CMPK2, TRIM26, FOXS1, NFATC2, EDN1, GPR83, ANGPTL1, PGLYRP2, TANC2, CCL11, PSMB8, PDXP, IRX4, TLR1, SAMHD1, AKR1D1, CITED2, TIGAR, CD274, CSRNP1, TRIM38, MARVELD2, LFNG, ENPEP, ADAMTS1, ACOD1, IL2RA, GMIP, PSMB9, IL15, TOR3A, C19orf67, ZBP1, PARP11, B3GALT1, CASP1, SOCS5, PARP14, RIMKLB, MTSS1, MICAL2, ZMIZ1, PDE9A, DOK7, MLLT3, TAP1, MAK, HES4, NOS2, CD34, ZC3H12D, RARA, MYD88, PML, INTS6L, THNSL1, GJB3, SMIM32, FGF9, NOL4L, IFIT2, ZNFX1, SELP, KCNJ14, TAGAP, EGR2, LRIG3, HERC5, HSPA1L, TRIM14, E2F2, RNASEL, WWC1, NINJ1, ISG20, FRZB, LMO2, TNFSF10, IRF2BPL, ETV7, FOXF2, TUBA8, TWIST1, SOX4, TLR6, RFX5, NOG, PROB1, CIITA, DNAH9, MTUS1, KIAA1549L, ZCWPW1, AGAP2, EGR1, CBFA2T3, JARID2, USP18, GM2A, ZNF365, KCNN3, ZFYVE28, ZNF84, RSAD2, RAD9B, TMEM156, TRIM25, GLIS3, HES1, C3, ACKR4, CALHM6, ZNF318, CHAC1, IFIH1, ITGA2, TNFAIP8, THBD, TFAP2C, APOLD1, PRDM8, ISG15, DAXX, PRKCG, IRF2BP2, UBE2L6, GPR68, RUNX2, GEM, MX2, SLC26A9, RNF180, CCL2, RNF19B, SH2D3C, SOCS1, ABHD15, KCNN4, DEPP1, ATP10A, SP110, SUSD6, S1PR1, NPHS1, NR4A1, FAM76A, TCIRG1, NFATC1, IL16, STK17B, SLC15A3, FAM111A, CXCL10, MX1, GNE, IDO1, PLEKHA4, PLEKHA7, IL27, DTX3L, ARRDC4, TRIM21, CGAS, VDR, SS18L1, PCDH12, TRIM5, PARP9, TCF7L2, TNFAIP6, TMEM106A, IL7R, TDRD7, NYAP1, WNT7B, VANGL2, FBXO39, RSPO3, RTN4RL1, YPEL2, STAT2, FUNDC1, TLR3, PFKFB4, IKZF2, ZC3HAV1, RNF152, SESN2, MAF, ASB9, MFAP3L, CMYA5, JADE1, NKX3-1

Column: DataSheet11.DOCX-0-Gene_Name
Caption: Click here for additional data file
Genes (179): TUB, UNC5C, IFI44, ANKRD2, SEMA3E, PCDHB6, LDLRAD3, AIF1L, SLC22A23, WIF1, C11orf96, PNP, VSIR, GPR155, KCNC4, CADPS2, ESYT3, RASL11A, FGF1, SULF2, DCX, CTRC, WWOX, NETO2, ITGA6, GFOD1, KCNMA1, ABCG1, PLCH2, PPP1R1B, LAMB3, GJA1, AP3B2, EPS8L2, B4GALNT3, JAG1, SLC25A21, ESPN, PTGS2, ARHGEF37, RAB11FIP4, AOAH, SNED1, BCAS3, ABI3BP, COL2A1, ACOXL, SDC3, SOX6, FERMT1, CCN6, NR1D1, ATP8A2, TSPEAR, TSPYL2, TIMP3, WWP2, TMEM163, SDK2, KLHL32, PTPN3, FHIP1A, CDH13, BACH2, CHRM2, C5, NOS1AP, RHOF, USP18, AMPD3, KCNQ5, NKX3-2, ARHGEF5, SLC2A4, MPST, MATN1, HEMGN, MAP2K6, UNC5B, RORC, CLCA1, RAB19, TRIM66, ADAMTS6, GIPR, CAMTA1, CYFIP2, C8orf34, FRY, FLVCR1, FLNB, FJX1, NPAS3, PLCG2, ABTB3, ST8SIA5, SSTR5, NFATC1, COL11A2, LINGO4, MYBPH, PKNOX2, TLN2, SHROOM3, ENPP2, CREB5, RASGEF1C, BCAS1, PIWIL4, ABCA13, CROCC2, KCNN3, GDF6, SLC38A3, RASGEF1A, ZFPM1, FOXO3, NRIP3, PRRG4, PALD1, ATF5, TMEM9, GPRC5C, PHLPP1, KCNA1, ACE, TRPV4, GAS2, SESN2, CLIC5, TNFRSF19, XYLT1, COL15A1, MIOX, SCUBE1, PLEKHA7, RIMS3, ZBTB7C, MAGI2, PCSK6, ABCC3, PER2, STC2, ARHGEF9, ARHGAP36, RAPGEF2, CIDEC, DNAJA1, DLX6, MGAT5, PLXNA4, LAMC2, EPSTI1, AKR1B1, C10orf105, EBF1, THSD4, SLC5A3, RYR2, GAP43, DYSF, AADACL4, CTC1, AKAP6, FGD3, LRMDA, GALNT18, IL6, CDHR5, HOXA5, SYNM, DUSP2, THSD7A, CAND2, MRAP2, ADCY2, LVRN, MOXD1, BSN

Column: DataSheet5.DOCX-0-Gene_Name
Caption: Click here for additional data file
Genes (140): CXCL2, DIO2, ALK, S1PR3, ASB16, MIDN, BAIAP2, BACH2, PROB1, IL1A, LAMB3, GFI1, ZBTB46, KCNK9, NR4A1, CECR2, TENT5B, OPRD1, MMP25, SLC1A3, IRX4, SH2B2, RRAD, CXCL10, ALS2CL, KIF26B, P2RY6, LRFN2, IRF5, BHLHE40, GPR68, PRKCG, KRT80, HES1, PARP14, SYBU, SH3BP1, CSRNP1, JUNB, MYBPC3, SACK1G, BATF2, LAX1, VANGL2, IGSF9B, SMAD6, SNAI2, CMPK2, TAL1, GJB3, MAP3K8, RSAD2, ANGPTL4, ZMIZ1, CCL3L1, ESM1, PRDM8, MFAP3L, RASL10A, KLF13, P2RY1, EDN2, RSPO3, FOXO6, LAD1, BCL3, EREG, IRF2BPL, GABRP, CHAC1, TIAM1, PARD6B, NR4A3, CD83, MGAT3, DUSP2, NDP, ARC, ID1, CYP26B1, PTHLH, FLT1, PDZRN4, SNAI1, NFATC2, TOX3, TNS4, CBFA2T3, EPHA3, RAP1GAP2, GATA6, RASA2, FGF1, NAB2, TOX2, PPARGC1B, NTM, IL10RA, C16orf46, COX6B2, WNT7B, MTERF2, KLF14, ZFYVE28, PLXNB3, KCNN4, BOC, HCN4, FOXF1, ZC3H12A, RFX2, AREG, ARAP2, TMCC3, PSTPIP1, CHST11, ARHGAP25, TNFSF11, EGR3, MAB21L3, ADAMTS1, GNE, GPRC5A, KLF10, MSI1, KLF15, ADAMTS19, TACSTD2, NOL4, FLRT3, HIVEP3, RUNX2, TLR6, LEF1, EGR2, CYP24A1, CXCL8, EVA1C, TRIB3, HDAC9

Column: DataSheet9.DOCX-0-Gene_Name
Caption: Click here for additional data file
Genes (31): PGAM2, SLC5A3, CCL20, GALNT15, PNP, CABCOCO1, HSPH1, RHBDD3, WWOX, TLR4, LIF, GPR68, PTPRK, AMOTL2, COL8A1, BCL2L11, PRDM15, MCF2L2, IER3, CEBPD, CIRBP, LMNTD1, EPSTI1, PPP1R3C, PBX4, RSRP1, GJA1, IL6, CXCL8, SGTB, CXCL2

Column: Table1.DOCX-0-Target_Name
Caption: Click here for additional data file
Genes (8): STAT2, CXCL10, STAT1, CASP7, IRF1, NOS2, NFATC2, RRAD

Column: DataSheet8.DOCX-0-Gene_Name
Caption: Click here for additional data file
Genes (276): EDN1, KRT80, NUAK2, GPRIN3, ADRA1B, ARSI, SOCS1, FAM111B, CDK5R1, GBP2, RNASEL, ETV7, ARC, N4BP1, STAT2, RUBCNL, TENT5A, SHFL, NEURL3, ZBTB46, KBTBD11, IFIT5, TDRD7, RGS16, STARD8, BCL11B, CD274, BATF2, CDHR4, ACOD1, LMO2, TMEM140, TNFAIP8, PLEKHA4, SETX, KLF15, DDX60, NKX3-1, PANX1, RNF213, TRIM25, ZC3HAV1, CGAS, STAT1, DNAH9, UBE2L6, BHLHE40, C3, EIF2AK2, IKZF2, JADE2, IRF8, IRF1, RUNX3, FGF5, RIGI, SPHKAP, SLCO1A2, BRCA1, ASB9, LGALS3BP, TIAM1, CALHM6, BCL2L14, RSAD2, KCNN4, RASGEF1B, CCN1, SACK1G, TCIRG1, IFIT1, COL11A2, IRF2BPL, EGR4, IRF7, RRAD, TMEM229B, FBXO39, TMEM150C, E2F2, IL16, MX2, PSMB8, CNP, MAK, DHX58, CAGE1, RGL1, EGR1, TNFSF18, FGF9, SH2B2, SH2D3A, RNF19B, HAS1, CCL11, CERS6, GPR68, PITX2, FOXS1, BLNK, TRIM38, IL27, TRIM26, TRIM14, NR4A1, PLAC8, TRIM21, LY6G6C, LMCD1, OASL, FRZB, GM2A, PML, ADAM11, JARID2, CCR5, NKX2-2, NUB1, BCL2A1, TICAM2, TNFSF13B, ENPEP, ZNF365, CXCL11, IFIT2, BICD1, LFNG, HOXD11, RMI1, RFX5, ZNF318, IFNB1, TNFSF10, IFI44, PRICKLE2, EDN2, SLC39A8, PPM1K, EGR2, HES4, CEP152, KIAA1549L, SYPL2, NDP, RHPN2, IDO1, RNF19A, GFI1, SULT1C4, IFIH1, FAM76A, CSF3, ISG20, RGS2, TLE3, ANKRD37, SAMHD1, BST2, ZFP36, DAXX, PARP14, KCNE4, MDFI, MX1, DLG3, SNCAIP, SNAI2, IFI44L, TAGAP, PGLYRP2, GATA6, SP110, PDCD1LG2, TIGAR, CMPK2, MXD1, PARP12, TOX, KLHL3, DEPP1, ISG15, ARID5A, NEURL1B, USH1G, CEP44, OAS2, PARP11, ZBP1, HERC5, ZNF395, STEAP4, ACKR4, SPSB1, IFI6, IRF5, KLF11, MIXL1, KCNK9, TLR6, PLET1, TBXA2R, PLEKHA7, ZFYVE28, GIMAP7, CNTFR, ZBTB5, CCDC190, YPEL2, LRRTM2, LRFN2, SESN2, IL15, RTN4RL1, PDGFB, ZCCHC2, DTX3L, S1PR3, PSMB9, P2RY1, TLR3, PLAG1, ADRA1D, CD83, NBN, IRF2, PARP9, ENPP4, TRAF1, NLRC5, MAP3K8, TFAP2C, KLHL38, HERC6, KIAA0040, NFATC2, PROX1, HOXD13, TRPM6, SMCHD1, TANC2, IL7R, TMEM170B, ITGA2, PDZRN4, TMEM106A, CCR7, CPM, GMPR, SYT6, GPR63, TAP1, INHBA, RNF112, SCML4, RORB, EPSTI1, SNTB1, PRAG1, TMEM156, MMP8, USP18, TPPP, CASP1, SLC7A2, LRATD2, MRAP2, TUBA8, ATP10A, CXCL10, MEST, GNG11, TLR1, IER2, TENT4B, MEX3A

Column: DataSheet12.DOCX-0-Gene_Name
Caption: Click here for additional data file
Genes (11): SLC5A3, NCBP2AS2, B3GALT1, C8orf34, LRMDA, SLC6A12, PBLD, VEGFA, SUGCT, CIRBP, GPR68

Column: DataSheet7.DOCX-0-Gene_Name
Caption: Click here for additional data file
Genes (147): TNFSF10, EGR3, DTX4, CAMKV, GNE, BAZ2B, EBF1, BARX2, ZMIZ1, RAP1GAP2, WNT7B, PDE2A, SLC68A1, TOX3, IRF5, RGS16, CXCL2, PTHLH, VSTM5, SMAD6, SIX3, STK32C, CHST15, IFIT1, BCL3, FLRT3, ZBP1, NLRC5, ARAP2, LEF1, FIBIN, ADAMTS1, ARC, CFAP210, ASXL3, FLT1, KCNN4, RHBDL3, SIGLEC1, RGS2, IL6R, CAVIN2, MYCL, SIPA1L2, NR4A1, CXCL10, SLC1A3, GPR68, IGSF9B, CD83, JUNB, CXCL8, KLF10, MSI1, OSR2, RIGI, TAL1, SH2B2, CYP26B1, BHLHE40, TNS4, RASL10A, EDN2, BOC, FOXO6, GATA6, KLF15, CHAC1, GJB3, C1orf116, RRAD, TACSTD2, P2RY1, RFX2, AREG, FGF16, SACK1G, KLF9, PROX1, TENT5C, GAL3ST3, BACH2, FZD5, HHIP, CTNND2, MGAT3, CCL11, MYBPC3, IRF2BPL, EPHA5, C10orf90, PIM3, NEFM, NDP, TIAM1, PHYHIP, KCNK9, SPSB1, HIVEP3, MX2, NUAK1, LGR5, BATF2, PPARGC1B, NR4A3, USP43, C16orf46, ZBTB46, REEP1, BMF, IFIT2, TIE1, INSC, MIDN, GFI1, SOX13, YPEL2, LRFN2, SNAI2, KCNH4, TENT5B, FGF1, LYPD6, EGR2, DTX3L, FYB1, GPRC5A, NXPH3, KLHL41, SH3BP1, SOX6, EDNRB, SNAI1, EFNA1, VSTM2B, MAP3K8, NFATC2, TGM2, RSAD2, RASA2, DDX60, CMPK2, EDN1, CECR2, MMP25, ZFPM2, PARP14

Column: DataSheet10.DOCX-0-Gene_Name
Caption: Click here for additional data file
Genes (99): ZNF335, LDB2, NR3C2, MEIOB, ZNF568, DDB2, LDLRAD3, NYAP1, CADPS2, NDP, SAMD3, PBX4, NEBL, BACH2, IZUMO4, HCN3, NR1H3, ZNF276, MIS18A, PDCD4, CAMTA1, TNFRSF11A, CCDC170, FRMD7, SLC9A5, DEDD2, FGGY, MACROD1, TRIM5, STXBP6, PHLDA2, HR, GASK1B, CLCF1, USP31, NFIA, RSRP1, CEACAM16, GALNT5, PPIF, RASGEF1C, B3GALNT2, PHACTR1, NELL2, S1PR3, TGFB2, ABCG1, FSTL3, SLC5A3, OSGIN1, ZNF365, MEF2C, STKLD1, DIAPH3, DYNLT4, AASS, PCOLCE, PLB1, EVI2B, KIF20B, GNG2, PBLD, LRMDA, BUB1B, RGS16, LVRN, PTBP2, STX3, TTC31, BRD2, TRAPPC6A, C4A, SRSF5, RARRES1, RARB, HSD17B8, NAPB, CREB5, CFAP418, ERAP2, PLCXD3, CHN1, VCPKMT, GPR68, HBEGF, FBLN7, RYR2, SPEF2, ISLR, EHD3, USP13, RBM3, TMCC2, AKAP7, S100A1, VWA5A, ENPP2, VEGFA, MNS1
